Paper: PMC12611775
Gene lists read by software from the paper's tables and supplementary files (Rummagene). Names were converted to human gene symbols, whatever the organism studied; row order is not kept.

Column: 44161_2025_737_MOESM2_ESM.xlsx-Supplementary_Table_2-Supplementary_Table_2_Oligonucleotide_Sequences_for_RT-qPCR
Genes (12): COL5A1, ACTA2, ANKRD1, TNFRSF11B, PRDM16, FN1, STARD13, COL14A1, COL16A1, TMEM119, MYH11, CNN1
